Paper: PMC4383665
Gene lists read by software from the paper's tables and supplementary files (Rummagene). Names were converted to human gene symbols, whatever the organism studied; row order is not kept.

Column: v1.xml-Table_4-Gene
Genes (17): APC, ATM, ATR, BRCA1, BRCA2, EXO1, FANCM, MSH3, POLD1, POLE, POLI, POLQ, PRKDC, RECQL4, RECQL5, RIF1, TP53
